Paper: PMC11317455
Gene lists read by software from the paper's tables and supplementary files (Rummagene). Names were converted to human gene symbols, whatever the organism studied; row order is not kept.

Column: 12672_2024_1205_MOESM2_ESM.xlsx-Table_S7-Unnamed_10
Genes (378): FAM25A, TMEM151B, VIPR2, HMGA2, KRT1, TRIM55, SCG2, ASPHD1, CRCT1, VWC2, C16orf89, SMOC1, SERPINI1, SBSN, PTPRN, SCRT1, HAPLN1, SMOC2, NAT16, CST5, FCGBP, ASB15, UNC79, FSCB, PDX1, CFAP107, KRT34, NMBR, NRXN1, PAQR9, KCNH5, CFAP52, DISP2, KCNG4, MMP24, PHGR1, NOS1, PLD6, DKK4, NEUROD1, PHOX2B, SLC8A2, GPR6, VSTM2B, CPB1, ALPI, TUNAR, ALOXE3, TLX1, BSN, CITED1, LBX1, MUC2, GMNC, CHST1, TMEM145, LRP2, RIMS2, TMEM179, SLC17A8, CTXN3, SLIT1, B9D1, GDPD3, HTR6, PPP1R1C, NCAN, BRINP2, TMEM82, FGF14, CYP4F2, GAL3ST3, NKX2-1, GNAO1, TF, ADCYAP1, FGF9, SREBF1, CENPV, CSN3, LRRTM3, KRT33B, KCNK3, TPH1, RGS22, PRSS1, UGT2B11, CPLX2, PRLHR, UNC5D, LACRT, NTRK2, PRTN3, CSN1S1, PCSK1, GHRH, SYT4, PIP, TNR, GATA4, HRH3, MARCHF4, BPIFB2, LHX9, NRIP3, CSN2, BMPR1B, SEC14L3, PHF21B, EIF4E1B, UNC80, AGTR1, SH3GL3, SLITRK1, ADCY8, MYL1, DAPL1, CST9, FTHL17, AJAP1, MT3, GNG4, DRD2, CFAP95, ADGRB3, GPR139, TCEAL2, CARTPT, GRIA3, LIN28A, SEZ6, CHGB, IP6K3, GPR26, TMEM196, DCAF4L2, MAGI2, GPR149, DRC3, MPPED1, CEACAM16, CFC1, FGF4, FBXO2, LMOD2, SPATA16, SLC25A48, SPTBN4, KRT75, SMCO3, PEBP4, NR5A1, SYT5, CSAG1, GSG1L, GABRA1, FDCSP, SERTM1, ZDHHC22, NOVA1, GLDC, PCDH19, BARX1, SEC14L5, CST8, SERPINA11, NPY2R, FGF10, PPP4R4, GABRG2, NTS, GJD2, XKR7, TBXT, NPY, UCN3, CA14, UPK1A, SYT13, KCNK17, TAT, DLK1, GRIA2, CYP24A1, DUSP13B, SNCB, TEX15, IGSF1, CAPN6, SERPINB11, DCDC1, GDAP1, SERPINA1, CHRNB2, ACTL6B, CYP2A13, MYF6, MAPK4, CALHM1, SCGN, CA9, RTBDN, SP9, CACNB2, NRSN1, DDC, CLVS2, APLP1, OGDHL, PVALB, SST, SLC30A10, PCDH9, PCSK2, CST11, NR1H4, MAGEA3, VWC2L, ALOX12B, DUSP15, AP3B2, UCP1, CDH18, COL26A1, CCDC187, TNMD, INSYN2A, WT1, KIRREL3, PEX5L, ODAD2, FMR1NB, ATP2B3, LMO3, CGA, SNAP25, SVOP, QRFPR, KCNE4, HEPACAM2, PRMT8, TEKT1, AKR7A3, VWA5B2, TAGLN3, ASCL1, SCG3, NPY5R, MKX, CYP2A6, NT5M, C10orf71, IGFBP1, CRH, CYB5D2, GRM4, NTF3, KRTAP3-3, PASD1, LRTM2, FAM9C, SLC1A2, BRDT, PAGE1, WFDC2, MAGEB2, CYP2A7, DSCAML1, ALB, EDN3, DMRTB1, GAGE2A, KCNH6, PRR35, SH3GL2, SERPINA6, JPH3, CCDC92B, UNC13A, SYP, MYOG, SLC1A6, MYT1, PRSS2, NHLH2, SYNPO2L, OPTC, CDHR3, CDH12, OLIG2, CHRDL2, PTN, OLFM3, PTPRN2, VGF, SLC6A5, STMN4, KIRREL2, BCHE, ALKAL2, NOG, GPM6A, PTPRQ, LRRC53, POU3F2, DCLK1, KCNK16, MMP26, CSMD3, CNR1, CIMIP1, TMEM151A, GNG13, SLC18A1, AMER3, PPDPFL, GLRA2, VWA3A, UGT2B4, BEX1, SYN1, RIPPLY2, ATCAY, REEP2, AFM, HDC, NPTX1, KCNC1, BPIFB4, SEC14L6, GRIA1, ANK1, CNKSR3, SLC27A2, IL36B, SCRT2, FGF8, NHLRC4, CHGA, SEMA6D, ZNF560, FSTL5, GDAP1L1, COL2A1, ABCC8, DAB1, NSG2, TMPRSS6, ALKBH5, CYP2B6, KCNH2, NEURL1, PI15, KCNC2, AKAIN1, PRR27, KCNA4, INSM1, RBM24, CST9L, GDF5, RUNDC3A, SPANXC, SNTG1, GDF10, APOH, MAGEB16, DPYSL5, ACSM2A, SEZ6L, ELAVL3, MGAT4C, DCD, GRIK1, GRIN2C, LRRC3B, DNAH9, GRID2

Column: 12672_2024_1205_MOESM2_ESM.xlsx-Table_S7-Unnamed_17
Genes (378): UPK1A, ASB15, MYF6, WFDC2, MT3, TBXT, CENPV, SYT5, IGFBP1, UCN3, ATP2B3, MAGEA3, GRM4, PRLHR, GNG13, FGF8, TMEM179, GSG1L, PHGR1, IP6K3, BARX1, DAB1, FSTL5, CYP2A6, PPP4R4, ACSM2A, ASPHD1, VWC2L, PHF21B, TF, GDF10, SLC8A2, GRIN2C, FGF10, PAQR9, CRCT1, C10orf71, TUNAR, GPR149, SLC1A6, SERPINI1, ANK1, MYT1, OLIG2, SLC6A5, BRDT, WT1, B9D1, SEZ6L, TEX15, POU3F2, SLC18A1, PTPRQ, CYB5D2, HTR6, CHGA, CITED1, MARCHF4, TMEM151B, ELAVL3, CTXN3, KRT33B, FSCB, TLX1, XKR7, CFAP107, BPIFB4, ADGRB3, SERPINA11, CRH, DUSP15, UNC79, NOVA1, PLD6, PI15, SLC25A48, AMER3, SLITRK1, KCNC1, ADCY8, SLC27A2, PTPRN2, SNAP25, NOS1, CHRDL2, CSAG1, DCLK1, CYP2B6, FGF9, FAM9C, NRIP3, MMP24, NHLRC4, CLVS2, DDC, GJD2, SCRT2, NHLH2, NEUROD1, PPP1R1C, CACNB2, KRTAP3-3, LBX1, GNAO1, TMEM82, EIF4E1B, PRR35, NCAN, BPIFB2, KCNK3, CST8, GHRH, ALKBH5, MAPK4, KRT34, PRSS2, ATCAY, SPTBN4, DCDC1, GRIA1, LRP2, ACTL6B, DRC3, PPDPFL, MMP26, SLC1A2, DPYSL5, NPTX1, FDCSP, GABRG2, UGT2B11, SYN1, CA14, MUC2, BMPR1B, SYP, NKX2-1, MAGEB2, PEBP4, SYNPO2L, PCSK1, NMBR, FCGBP, NT5M, NPY5R, GAGE2A, LMOD2, CSMD3, ALPI, CYP24A1, VSTM2B, AGTR1, SLIT1, LACRT, RIMS2, GPM6A, TAT, FAM25A, SREBF1, GATA4, PVALB, GNG4, MKX, HRH3, SMCO3, HEPACAM2, PTPRN, DCD, UNC80, MYOG, RTBDN, ASCL1, SBSN, BCHE, TPH1, CCDC92B, IL36B, SLC17A8, REEP2, CST9L, PRSS1, GPR6, CFC1, KCNH5, GRIK1, C16orf89, DCAF4L2, KCNC2, KCNA4, GDAP1L1, VWA5B2, CNKSR3, GMNC, OLFM3, RGS22, AP3B2, SEC14L5, FGF4, CFAP52, VWA3A, NPY, AJAP1, HDC, KRT75, BSN, CCDC187, PHOX2B, DMRTB1, CST5, CARTPT, CHRNB2, CNR1, KCNH6, MAGEB16, SYT4, GPR26, TMEM196, CPB1, NRSN1, SLC30A10, KCNK17, COL2A1, CFAP95, CDH18, NRXN1, NTS, SEZ6, MPPED1, CYP2A13, HMGA2, JPH3, EDN3, AFM, CSN2, CSN3, PTN, TCEAL2, PAGE1, KRT1, DLK1, UCP1, BEX1, TAGLN3, PRMT8, GRIA2, TMEM145, SH3GL2, LRTM2, GLRA2, SCG2, KIRREL2, GPR139, LHX9, KHDRBS2, SVOP, SEC14L3, LIN28A, CSN1S1, SNTG1, SH3GL3, NTF3, DAPL1, ALB, DRD2, SPATA16, CYP4F2, NSG2, CYP2A7, PDX1, SNCB, ALOXE3, CST11, BRINP2, CDHR3, ADCYAP1, GRID2, SCG3, TMPRSS6, CGA, SCGN, PIP, SERPINA6, NPY2R, ABCC8, CHGB, DISP2, SEC14L6, GDPD3, KCNK16, OPTC, SEMA6D, NEURL1, LMO3, PCSK2, ZDHHC22, SMOC2, PRTN3, AKR7A3, CHST1, SERPINB11, KCNH2, ZNF560, GDF5, INSYN2A, SP9, PRR27, ALKAL2, TMEM151A, DNAH9, SCRT1, CEACAM16, FBXO2, OGDHL, CALHM1, CST9, FMR1NB, RUNDC3A, NR1H4, LRRTM3, SMOC1, UNC13A, GDAP1, LRRC3B, NR5A1, APOH, STMN4, SERTM1, CA9, VWC2, TEKT1, KIRREL3, KCNE4, APLP1, COL26A1, MGAT4C, FGF14, TRIM55, ALOX12B, CPLX2, RBM24, RIPPLY2, TNR, HAPLN1, PCDH19, MAGI2, GRIA3, IGSF1, UGT2B4, PEX5L, NOG, AKAIN1, INSM1, VGF, QRFPR, GLDC, VIPR2, KCNG4, PASD1, NAT16, ODAD2, UNC5D, CIMIP1, FTHL17, CAPN6, SYT13, CDH12, SST, GAL3ST3, DSCAML1, NTRK2, LRRC53, SERPINA1, GABRA1, TNMD, PCDH9, DKK4, SPANXC, MYL1
